Paper: PMC12536665
Gene lists read by software from the paper's tables and supplementary files (Rummagene). Names were converted to human gene symbols, whatever the organism studied; row order is not kept.

Column: mmc4.docx-0-Supplementary_Table_S4
Genes (8): ADAMTS5 BAX COX4I1 GAPDH MMP13 MYC SOX9 TOMM20
